Source: Rummagene, which extracts columns of genes from supplementary tables. Genes are given as human symbols even where the study used another organism, and not in the table's order.

Genes (7): CKM, MYH3, MYH4, MYH8, MYL1, TNNC2, TNNT3
Column: 41467_2021_27176_MOESM10_ESM.xlsx-Fig_3-Fig_3E

Genes (9): CKM, MEF2C, MYH3, MYH4, MYH8, MYL1, MYOD1, MYOG, TNNT3
Column: 41467_2021_27176_MOESM10_ESM.xlsx-Fig_6-Fig_6B; 41467_2021_27176_MOESM10_ESM.xlsx-Fig_6-Unnamed_4

Genes (608): AHR, AHRR, AIRE, ARGFX, ARID1B, ARID3C, ASCL1, ASCL2, ATF7, ATOH1, ATOH7, BACH1, BACH2, BARHL1, BARX2, BATF, BATF3, BBX, BCL11B, BHLHA9, BHLHE23, BHLHE40, BHLHE41, BMAL1, BNC2, BSX, CAMTA1, CDX1, CEBPA, CREB1, CREB3L1, CREB3L2, CREB3L3, CREB5, CREBL2, CREM, CUX1, DBX1, DLX3, DLX4, DLX6, DMRT1, DMRT3, DMRTA1, DMRTB1, DNAJC1, DRGX, E2F2, E2F5, E2F7, EAF2, EBF1, EBF3, EBF4, EGR1, EGR3, EHF, ELF4, ELF5, ELK1, ELK3, ELK4, EN1, EOMES, ESR1, ESR2, ESRRG, ESX1, ETS2, ETV3, ETV4, ETV5, ETV6, ETV7, FERD3L, FEZF1, FEZF2, FIZ1, FLI1, FOXA2, FOXB1, FOXE1, FOXE3, FOXF2, FOXH1, FOXJ2, FOXL1, FOXL2, FOXN2, FOXP3, FOXP4, FOXQ1, FOXR1, FOXR2, FOXS1, GATA3, GATA4, GATA6, GCM1, GCM2, GLI1, GLIS3, GSC, GSX1, HAND2, HDX, HES1, HESX1, HEY1, HEY2, HHEX, HIC1, HIVEP2, HLX, HMG20B, HMGB2, HMX1, HMX2, HNF4A, HNF4G, HOPX, HOXA1, HOXA10, HOXA11, HOXA2, HOXA3, HOXA4, HOXA5, HOXA6, HOXA9, HOXB13, HOXB2, HOXB3, HOXB4, HOXB5, HOXB8, HOXC4, HOXD13, HOXD8, IKZF1, IKZF2, IKZF5, IRF1, IRF2, IRF3, IRF4, IRF6, IRF7, IRX1, IRX2, IRX4, ISL1, ISL2, JDP2, JUN, KDM5A, KDM5B, KLF10, KLF12, KLF17, KLF2, KLF3, KLF4, KLF5, KLF6, KLF8, L3MBTL1, L3MBTL4, LCOR, LCORL, LEUTX, LHX3, LHX6, LHX8, LHX9, LIN28B, LMX1A, LMX1B, MAF, MAFF, MAFK, MAZ, MBD1, MBD2, MECP2, MESP1, MESP2, MGA, MIXL1, MNT, MSGN1, MTA1, MTF1, MXD1, MXD3, MXI1, MYCL, MYF6, MYNN, MYOD1, MYOG, NCOR2, NEUROD6, NEUROG2, NEUROG3, NFATC1, NFATC2, NFATC3, NFATC4, NFIB, NFIC, NFIL3, NFIX, NFKB1, NFXL1, NHLH1, NOBOX, NPAS2, NPAS4, NR0B1, NR1D2, NR1H2, NR1H3, NR1I3, NR2C1, NR2E1, NR2E3, NR3C1, OLIG1, OLIG2, ONECUT2, OTP, OTX1, OTX2, OVOL2, OVOL3, PAX1, PAX2, PAX3, PAX4, PAX6, PAX8, PBX1, PBX3, PDX1, PGR, PHOX2B, PIAS4, PITX2, PITX3, PKNOX1, PLAG1, PLAGL1, PMS1, POU1F1, POU4F1, POU4F2, POU6F1, PPARA, PPARG, PRDM13, PRDM14, PRDM15, PRDM16, PRDM5, PROX1, PROX2, PRRX1, PRRX2, PTF1A, RARB, RBAK, REPIN1, RFX3, RFX6, RNF138, RORB, RORC, RREB1, RUNX3, RXRG, SALL1, SATB2, SCRT2, SHOX, SIX6, SMAD1, SMAD2, SMAD4, SMAD7, SMAD9, SNAI2, SOX11, SOX12, SOX13, SOX14, SOX21, SOX3, SOX8, SP140, SP140L, SP4, SP9, SPDEF, ST18, STAT4, TBX15, TBX19, TBX20, TBX22, TBX5, TBXT, TCF21, TCF23, TCF4, TEAD2, TEF, TFAP2A, TFAP2C, TFCP2L1, TFDP2, TFE3, TFEC, TGIF2LX, THAP2, THAP5, THAP6, TLX1, TOX, TP53, TP63, TRERF1, TRPS1, TSC22D2, TSHZ1, TSHZ3, TULP3, TWIST1, TWIST2, UBP1, UBTFL1, USF1, USF2, WT1, XBP1, YBX3, ZBED4, ZBTB10, ZBTB16, ZBTB18, ZBTB24, ZBTB25, ZBTB32, ZBTB4, ZBTB40, ZBTB41, ZBTB42, ZBTB43, ZBTB46, ZBTB47, ZBTB6, ZBTB7C, ZEB1, ZFHX3, ZFP28, ZFP3, ZFP42, ZFP62, ZFP90, ZHX2, ZHX3, ZIC1, ZIC2, ZIC3, ZIC5, ZIM2, ZKSCAN2, ZKSCAN4, ZKSCAN5, ZKSCAN8, ZNF10, ZNF101, ZNF112, ZNF12, ZNF134, ZNF136, ZNF138, ZNF140, ZNF141, ZNF155, ZNF157, ZNF16, ZNF160, ZNF17, ZNF175, ZNF177, ZNF18, ZNF180, ZNF181, ZNF189, ZNF195, ZNF20, ZNF202, ZNF211, ZNF213, ZNF214, ZNF219, ZNF222, ZNF223, ZNF224, ZNF226, ZNF227, ZNF229, ZNF230, ZNF232, ZNF233, ZNF234, ZNF235, ZNF239, ZNF24, ZNF248, ZNF25, ZNF26, ZNF264, ZNF266, ZNF267, ZNF268, ZNF274, ZNF28, ZNF281, ZNF282, ZNF284, ZNF286A, ZNF292, ZNF3, ZNF30, ZNF302, ZNF32, ZNF320, ZNF324B, ZNF329, ZNF331, ZNF333, ZNF337, ZNF33B, ZNF343, ZNF345, ZNF354A, ZNF354C, ZNF358, ZNF366, ZNF367, ZNF382, ZNF383, ZNF384, ZNF394, ZNF396, ZNF397, ZNF398, ZNF41, ZNF410, ZNF414, ZNF415, ZNF416, ZNF423, ZNF425, ZNF429, ZNF441, ZNF442, ZNF444, ZNF45, ZNF454, ZNF460, ZNF461, ZNF467, ZNF468, ZNF470, ZNF479, ZNF483, ZNF484, ZNF485, ZNF486, ZNF490, ZNF496, ZNF500, ZNF501, ZNF506, ZNF507, ZNF512B, ZNF513, ZNF514, ZNF519, ZNF527, ZNF528, ZNF529, ZNF536, ZNF540, ZNF541, ZNF543, ZNF544, ZNF548, ZNF549, ZNF550, ZNF551, ZNF552, ZNF554, ZNF555, ZNF557, ZNF560, ZNF562, ZNF564, ZNF565, ZNF566, ZNF57, ZNF570, ZNF571, ZNF576, ZNF577, ZNF584, ZNF585A, ZNF585B, ZNF586, ZNF589, ZNF592, ZNF594, ZNF596, ZNF599, ZNF606, ZNF611, ZNF613, ZNF616, ZNF619, ZNF620, ZNF621, ZNF623, ZNF624, ZNF627, ZNF628, ZNF641, ZNF649, ZNF655, ZNF660, ZNF662, ZNF664, ZNF665, ZNF667, ZNF668, ZNF670, ZNF671, ZNF682, ZNF683, ZNF689, ZNF692, ZNF697, ZNF699, ZNF7, ZNF701, ZNF71, ZNF710, ZNF716, ZNF717, ZNF726, ZNF732, ZNF746, ZNF749, ZNF75A, ZNF75D, ZNF763, ZNF766, ZNF77, ZNF770, ZNF771, ZNF772, ZNF775, ZNF780B, ZNF782, ZNF783, ZNF786, ZNF787, ZNF790, ZNF791, ZNF792, ZNF793, ZNF8, ZNF800, ZNF808, ZNF813, ZNF814, ZNF816, ZNF821, ZNF827, ZNF836, ZNF844, ZNF846, ZNF865, ZNF880, ZNF91, ZSCAN1, ZSCAN12, ZSCAN16, ZSCAN23, ZSCAN29, ZSCAN30, ZSCAN31, ZSCAN5B, ZSCAN9, ZXDA, ZXDB
Column: 41467_2021_27176_MOESM4_ESM.xlsx-Supplementary_Data_S1B-Supplementary_Data_S1B_Results_of_transcription_factor_CRISPR_screen_in_RMS_and_non-RMS_cells
Caption: well as in several non-RMS cell lines (Figs. 1b and S1c, and Supplementary Data **S1a, c**)  Supplementary Data 1

Genes (397): ACIN1, ACTB, ACTC1, ACTL6A, ACTR1A, AHNAK, AIMP1, AIMP2, AKAP8, ALB, ALOX12B, ALYREF, ANXA2, ARG1, ARHGEF2, ARID1A, ARID1B, ARID2, ASAH1, ATP5F1A, BAZ1B, BCL7A, BCL7B, BCL7C, BICRA, BLMH, BRD7, BRD9, BRIX1, CASP14, CAT, CAVIN1, CCAR1, CCAR2, CCDC86, CDC42BPA, CDC5L, CDC73, CDH15, CDK19, CDK2AP1, CHD4, CIT, CKAP4, CLTC, CNOT1, CNOT10, CNOT12, CNOT2, CNOT7, CNOT9, COL14A1, COL18A1, COPA, COPB1, COPG1, COPG2, CPNE3, CSTA, CTNNA1, CTNNB1, CTR9, CTSD, CTSH, DARS1, DBT, DCD, DCTN1, DCTN2, DDX21, DDX24, DDX3X, DDX5, DDX50, DDX54, DHX15, DHX30, DMAP1, DPF1, DPF2, DPF3, DPY30, DSC1, DSC3, DSG1, DST, DYNC1H1, DYNC1LI2, DYNLL1, DYNLRB1, EBNA1BP2, ECM1, EEA1, EEF1A1, EEF1B2, EEF1D, EEF1G, EFTUD2, EIF2B3, EIF2B4, EIF3A, EIF3B, EIF3CL, EIF3D, EIF3E, EIF3F, EIF3G, EIF3H, EIF3I, EIF3K, EIF3L, EIF3M, EIF4G1, ENO1, EP400, EPPK1, EPRS1, ERC1, EZR, FBL, FKBP15, FLG, FLG2, FLNA, FLNC, FTSJ3, GAPDH, GATAD2A, GATAD2B, GCN1, GDI2, GIT1, GLYR1, GNAS, GNL2, GPNMB, GSDMA, GTF3C2, GTF3C3, H1-10, H1-3, H1-5, H2AC4, H2BC15, H3-3B, H4C1, HDAC1, HDAC2, HNRNPA2B1, HNRNPA3, HNRNPC, HNRNPF, HNRNPH1, HNRNPK, HNRNPM, HNRNPR, HNRNPU, HP1BP3, HRNR, HSPA5, HSPA8, HSPD1, HTR7, IARS1, ILF2, ILF3, INTS1, JUP, KIF14, KIF20B, KIF23, KMT2D, KPLCE, KPNB1, KPRP, KRT13, KRT16, KRT17, KRT23, KRT6A, KRT84, KTN1, LAMB1, LARS1, LGALS7, LMNA, LRPPRC, LRRC59, MACF1, MAP1A, MAP1B, MATR3, MBD3, MDC1, MDN1, MED1, MED10, MED12, MED13, MED13L, MED14, MED16, MED17, MED18, MED19, MED20, MED21, MED22, MED23, MED24, MED27, MED28, MED29, MED30, MED31, MED4, MED6, MED8, MED9, MEST, MKI67, MOGS, MPRIP, MRE11, MSN, MTA1, MTA2, MTA3, MTDH, MYBBP1A, MYH14, MYH9, MYL12A, MYL6, MYO18A, NAT10, NCAPD3, NCAPG2, NCAPH2, NCCRP1, NIPBL, NOC2L, NOM1, NONO, NOP2, NOP56, NOP58, NPEPPS, NPM1, NUMA1, OGT, PABPC4, PARP1, PBRM1, PDS5A, PDS5B, PELP1, PHF10, PHF14, PKP1, PLEC, POF1B, PPFIBP1, PRDX1, PRDX2, PRKDC, PRPF19, PRPF8, PRSS2, PRSS3, PSMA4, PSMA6, RAD21, RAD50, RALGAPA2, RANBP2, RANGAP1, RARS1, RBBP4, RBBP7, RBM25, RBM39, RBMX, RFC1, RNASE7, RPL10A, RPL12, RPL13, RPL13A, RPL17-C18orf32, RPL18, RPL23A, RPL24, RPL26, RPL27, RPL29, RPL3, RPL35, RPL38, RPL4, RPL6, RPL7, RPL7A, RPL8, RPS10-NUDT3, RPS11, RPS13, RPS14, RPS16, RPS2, RPS24, RPS27A, RPS3A, RPS6, RPS8, RPS9, RRBP1, RRP12, RSL1D1, RUVBL1, RUVBL2, S100A14, S100A16, S100A7, SACK1D, SAFB, SAP18, SCAF1, SDR9C7, SERPINB12, SFPQ, SGPL1, SIN3A, SLC25A31, SLK, SMARCA1, SMARCA2, SMARCA4, SMARCA5, SMARCB1, SMARCC1, SMARCC2, SMARCD1, SMARCD2, SMARCD3, SMARCE1, SMC1A, SMC2, SMC3, SMC4, SMCHD1, SNRNP200, SNRPD2, SNRPD3, SNTB1, SON, SPTAN1, SPTBN1, SRRM2, SS18, SS18L1, STAG2, SYNCRIP, TAF5, TAF6, TCOF1, TFIP11, TGM1, TGM3, THOC2, THOC5, THOC6, TJP1, TMEM109, TOLLIP, TOP2A, TPR, TTBK1, TUBA1C, TUBB, TUBB4B, USP32, UTRN, VARS1, VDAC1, VIM, VPS52, XPO1, YBX3, YTHDC1, ZC3H13, ZMYM2, ZMYND8, ZNF22, ZNF326, ZNF512, ZNF644
Column: 41467_2021_27176_MOESM7_ESM.xlsx-Supplementary_Data_S4A-Unnamed_2; 41467_2021_27176_MOESM7_ESM.xlsx-Supplementary_Data_S4F-Unnamed_2
Caption: input and specific IP, but not in the IgG control (Supplementary Data S3 and **S4**)  Supplementary Data 4

Genes (122): ACTB, ACTC1, ACTL6A, AHNAK, ALB, ARHGEF2, ARID1A, ARID2, ATAD3A, AZGP1, BRD7, C1orf35, CAPRIN1, CASP14, CHD4, CLTC, CNOT1, COPE, DARS1, DDX1, DDX17, DDX3X, DDX5, DHX15, DHX9, DLAT, DSG1, DYNC1H1, EEF1A1, EEF1A2, EFTUD2, EIF3A, EIF3B, EIF3CL, EIF3D, EIF3E, EIF3G, EIF3I, ELAVL1, EPRS1, EWSR1, FAM120A, FLG2, FLNA, FLNC, FTSJ3, HES1, HNRNPA3, HNRNPDL, HNRNPF, HNRNPH1, HNRNPK, HNRNPL, HNRNPR, HNRNPU, HRNR, HSPA8, ILF2, ILF3, KHDRBS1, KPLCE, KPRP, LMNA, MATR3, MED14, MEST, MXRA5, MYBBP1A, MYH10, MYH9, MYL6, NEDD9, NONO, NUMA1, PBRM1, PLEC, PPIE, PPP1CB, PRKDC, PRPF19, PRPF8, RANBP2, RBBP4, RBMXL3, REPS2, RPL13A, RPS11, RPS2, RPS27, RPS3A, RPS6, RPS8, RPS9, SAFB, SF3B1, SLK, SMARCA2, SMARCA4, SMARCB1, SMARCC1, SMARCC2, SMARCD1, SMARCD2, SMARCE1, SMCHD1, SON, SPTAN1, SPTBN1, SRP72, SS18L1, SYNCRIP, TRIM28, TUBA1C, TUBB, TUBB4B, U2AF1, U2SURP, VIM, XAB2, XRN2, ZNF207, ZNF512
Column: 41467_2021_27176_MOESM7_ESM.xlsx-Supplementary_Data_S4B-Unnamed_2
Caption: input and specific IP, but not in the IgG control (Supplementary Data S3 and **S4**)  Supplementary Data 4

Genes (150): ACTB, ACTC1, ACTL6A, AHNAK, AIMP1, AKAP8, ALB, ARHGEF2, ARID1A, ARID1B, ARID2, BAZ1B, BCL7B, BCL7C, BRD7, BRD9, CDC73, CDK2AP1, CHD4, CIT, CKAP4, CNOT1, CNOT3, DBT, DDX21, DDX50, DPF1, DPF2, DPY30, DSP, EEF1A1, EEF1G, EFTUD2, EIF3A, EIF3B, EIF3CL, EIF3D, EIF3E, EIF3F, EIF3G, EIF3I, EIF3K, EIF3L, EIF3M, EIF4G1, EPRS1, FBL, FLG2, FLNA, GATAD2A, GATAD2B, H1-10, H1-3, H1-5, H2BC15, H3-3B, H4C1, HDAC2, HNRNPD, HNRNPU, HP1BP3, HRNR, IARS1, ILF2, ILF3, INTS1, JUP, KRT14, KRT16, KTN1, LEO1, LMNA, LRRC59, MAP1A, MBD3, MDC1, MED10, MED12, MED13L, MED14, MED17, MED18, MED20, MED21, MED22, MED27, MED30, MED4, MED6, MED8, MKI67, MTA1, MTA2, MYH9, MYL4, MYO18A, NOP58, NUMA1, PBRM1, PDS5A, PDS5B, PELP1, PHF10, PRKDC, PRPF8, PRSS3, RAD50, RBBP4, RBBP7, RBM25, RBMX, RPL12, RPL29, RPL4, RPN2, RPS11, RPS27A, RPS8, RSL1D1, RUVBL1, SACS, SIN3A, SMARCA2, SMARCA4, SMARCA5, SMARCB1, SMARCC1, SMARCC2, SMARCD1, SMARCD2, SMARCD3, SMARCE1, SMC1A, SMC3, SMCHD1, SNRNP200, SPATS2L, SRRM2, SS18, TAF6, TARDBP, THOC2, TOP2A, TOP2B, TPR, TUBA1C, TUBB, WDR91, ZNF326, ZNF512
Column: 41467_2021_27176_MOESM7_ESM.xlsx-Supplementary_Data_S4C-Unnamed_2
Caption: input and specific IP, but not in the IgG control (Supplementary Data S3 and **S4**)  Supplementary Data 4

Genes (13): ACTB, DDX17, FLG2, FLNA, HNRNPK, HNRNPU, KPRP, NUMA1, RPS8, SMARCA2, SMARCA4, SPTAN1, TUBA1C
Column: 41467_2021_27176_MOESM7_ESM.xlsx-Supplementary_Data_S4D-Unnamed_2
Caption: input and specific IP, but not in the IgG control (Supplementary Data S3 and **S4**)  Supplementary Data 4

Genes (33): ACTB, ACTL6A, BRD7, DDX3X, DDX5, DHX9, DLAT, EEF1A2, EIF3A, EIF3E, FLG2, FLNA, FLNC, HNRNPH1, HNRNPK, HNRNPL, HNRNPR, HNRNPU, MEST, MYH9, NUMA1, PBRM1, PLEC, PRKDC, REPS2, SLK, SMARCA2, SMARCA4, SMARCD2, SMARCE1, SPTAN1, TUBA1C, TUBB4B
Column: 41467_2021_27176_MOESM7_ESM.xlsx-Supplementary_Data_S4E-Unnamed_2
Caption: input and specific IP, but not in the IgG control (Supplementary Data S3 and **S4**)  Supplementary Data 4

Genes (11): ARID2, CYP1A2, PBRM1, PCDH12, PRKDC, S100A7, SMARCA2, SMARCA4, SMARCB1, SMARCC1, SMARCC2
Column: 41467_2021_27176_MOESM7_ESM.xlsx-Supplementary_Data_S4G-Unnamed_2
Caption: input and specific IP, but not in the IgG control (Supplementary Data S3 and **S4**)  Supplementary Data 4

Genes (1827): AAR2, AATF, ABCB6, ABCD3, ABCE1, ABCF1, ABCF2, ABRAXAS1, ACIN1, ACTB, ACTC1, ACTL6A, ACTN4, ACTR10, ACTR1A, ACTR1B, ACTR5, ACTR6, ACTR8, ADD1, ADD3, ADNP, AFF1, AFF4, AGFG1, AHCTF1, AHDC1, AHNAK, AIFM1, AIMP1, AIMP2, AKAP13, AKAP8, AKAP8L, ALB, ALDH18A1, ALDH3A2, ALPK2, ANAPC1, ANAPC10, ANAPC13, ANAPC2, ANAPC4, ANAPC5, ANAPC7, ANK2, ANKRD11, ANKRD17, ANLN, ANXA1, ANXA2, ANXA6, AP2A1, AP2B1, AP3B1, APC, API5, APLP2, AQR, ARCN1, ARF4, ARG1, ARHGAP11A, ARHGEF2, ARHGEF40, ARHGEF6, ARHGEF7, ARID1A, ARID1B, ARID2, ARID3A, ARID4A, ARID4B, ARL1, ARL14EP, ARL6IP5, ARMC8, ASCC3, ASF1A, ASH2L, ASPH, ASXL1, ASXL2, ATAD2, ATAD2B, ATAD3A, ATAD5, ATF7IP, ATG101, ATG3, ATM, ATP2A1, ATP2A2, ATP5F1A, ATP5F1B, ATP5MF-PTCD1, ATP5PD, ATRIP, ATRX, ATXN1L, ATXN2L, AURKB, AZGP1, BABAM1, BABAM2, BAG2, BAG6, BAP1, BARD1, BAZ1A, BAZ1B, BAZ2A, BBX, BCAP31, BCAS2, BCL7A, BCL7B, BCL7C, BCOR, BCORL1, BEND3, BICRA, BICRAL, BOD1L1, BOP1, BPTF, BRCA1, BRCA2, BRCC3, BRD1, BRD4, BRD7, BRD8, BRD9, BRIX1, BRMS1, BRMS1L, BRPF1, BRPF3, BRWD1, BTF3, BUB1, BUD13, BYSL, C1orf35, CA6, CABIN1, CAD, CALM2, CALML5, CAMK2D, CAMK2G, CAND1, CANX, CAPRIN1, CAPZA1, CAPZA2, CAPZB, CARS1, CASP14, CASZ1, CAT, CAVIN1, CBLL1, CBX1, CBX2, CBX3, CBX5, CCAR1, CCAR2, CCDC12, CCDC141, CCDC47, CCDC59, CCNA2, CCNB1, CCNC, CCNH, CCP110, CCT6A, CD2AP, CD2BP2, CDC16, CDC23, CDC26, CDC27, CDC40, CDC42BPA, CDC42BPB, CDC5L, CDC73, CDCA2, CDCA7L, CDCA8, CDH15, CDK1, CDK11B, CDK12, CDK19, CDK2AP1, CDK8, CDK9, CDKN2AIP, CEBPZ, CECR2, CENPB, CENPC, CENPE, CENPF, CENPK, CENPN, CENPP, CENPU, CENPV, CEP131, CEP135, CEP162, CEP170, CEP290, CEP350, CEP43, CEP83, CEP97, CEPT1, CETN2, CGGBP1, CGN, CHAF1A, CHAF1B, CHAMP1, CHD1, CHD3, CHD4, CHD6, CHD7, CHD8, CHERP, CHLSN, CHRAC1, CHTF18, CHTOP, CIC, CIRBP, CIT, CKAP2, CKAP4, CKAP5, CLASP1, CLIP1, CLIP2, CLTA, CLTC, CMSS1, CNOT1, CNOT10, CNOT11, CNOT12, CNOT2, CNOT3, CNOT6L, CNOT7, CNOT8, CNOT9, COL18A1, COL3A1, COL4A2, COL5A1, COLGALT1, COPA, COPB1, COPB2, COPE, COPG1, COPG2, COPZ1, CORO1C, COX15, COX5A, COX5B, COX7A2, COXFA4, CPSF2, CPSF6, CPVL, CRAMP1, CREBBP, CRNKL1, CROCC, CRYZL1, CSE1L, CSNK2A1, CSNK2A2, CST6, CSTF1, CSTF2, CSTF3, CTBP1, CTCF, CTDSPL2, CTNNA1, CTNNB1, CTNNBL1, CTNND1, CTR9, CTSA, CTSD, CTTN, CTTNBP2NL, CUL1, CUL3, CUL4B, CUX1, CWC15, CWC22, CXXC1, CYB5R1, CYC1, CYFIP2, DAAM1, DAD1, DAP3, DAPK3, DARS1, DAXX, DBN1, DBT, DCAF1, DCD, DCTN1, DCTN2, DCTN3, DCTN4, DDB1, DDOST, DDRGK1, DDX1, DDX10, DDX17, DDX18, DDX20, DDX21, DDX23, DDX24, DDX27, DDX31, DDX39A, DDX39B, DDX3X, DDX42, DDX46, DDX47, DDX5, DDX50, DDX51, DDX52, DDX54, DDX55, DDX56, DDX6, DES, DHX15, DHX30, DHX33, DHX35, DHX36, DHX37, DHX8, DHX9, DIDO1, DIMT1, DIS3, DKC1, DLAT, DLG5, DLST, DMAP1, DMKN, DNAH5, DNAJA1, DNAJA2, DNAJA3, DNAJC13, DNM2, DNTTIP1, DNTTIP2, DOCK1, DOCK6, DOCK7, DPF1, DPF2, DPY30, DR1, DRG1, DSC1, DSC3, DSG1, DSP, DST, DTNA, DYNC1H1, DYNC1I2, DYNC1LI1, DYNC1LI2, DYNLL1, E2F3, E2F4, E2F6, EAPP, EBNA1BP2, ECPAS, ECT2, EDC4, EEA1, EED, EEF1A1, EEF1A2, EEF1B2, EEF1D, EEF1E1, EEF1G, EFTUD2, EHMT1, EHMT2, EIF2AK2, EIF2B1, EIF2B2, EIF2B3, EIF2B4, EIF2B5, EIF3A, EIF3B, EIF3C, EIF3CL, EIF3D, EIF3E, EIF3F, EIF3G, EIF3H, EIF3I, EIF3K, EIF3L, EIF3M, EIF4A1, EIF4A2, EIF4A3, EIF4B, EIF4E, EIF4G1, EIF4G2, EIF4G3, EIF5B, ELAVL1, ELMO1, EMC1, EMC2, EMC8, EML1, EML3, EML4, EMSY, ENAH, ENO1, ENY2, EP300, EP400, EPB41L2, EPC1, EPC2, EPM2AIP1, EPRS1, EPS15, EPS15L1, ERC1, ERCC1, ERCC2, ERCC3, ERCC4, ERH, ERLIN1, ERLIN2, ESRRA, ESYT1, EXOC1, EXOC2, EXOC3, EXOC4, EXOC5, EXOC6B, EXOC7, EXOC8, EXOSC10, EXOSC4, EXOSC6, EXOSC8, EZH2, EZR, FABP5, FAM120A, FAM89A, FANCD2, FANCI, FARSA, FARSB, FBL, FBXO11, FHL2, FILIP1, FIP1L1, FKBP15, FKBP8, FLG2, FLII, FLNA, FLNB, FLNC, FLOT1, FLOT2, FMR1, FN1, FNBP4, FNDC3A, FOXF1, FOXK2, FRYL, FTSJ3, FUBP3, FUS, FXR1, G3BP1, G3BP2, GADD45GIP1, GAK, GAPDH, GAR1, GATAD1, GATAD2A, GATAD2B, GATD1, GBF1, GCC2, GCN1, GEMIN2, GEMIN4, GEMIN5, GEMIN6, GGCT, GID8, GIGYF2, GIT1, GIT2, GLG1, GLYR1, GM2A, GNA11, GNA12, GNAQ, GNAS, GNG12, GNL2, GNL3, GOLGA2, GOLGA3, GOLGB1, GOLIM4, GON4L, GPATCH1, GPS2, GRIPAP1, GSE1, GTF2H1, GTF2H4, GTF2I, GTF2IRD1, GTF3C1, GTF3C2, GTF3C3, GTF3C4, GTF3C5, GTF3C6, GTPBP4, H1-0, H1-3, H1-5, H2AC11, H2AC18, H2AX, H2AZ1, H2BC11, H2BC15, H3-3B, H3C1, H4C1, HACD3, HADHA, HADHB, HAND2, HAUS1, HAUS2, HAUS3, HAUS5, HAUS6, HAUS8, HCFC1, HCFC2, HDAC1, HDAC2, HDAC3, HDLBP, HEATR1, HECA, HECTD4, HELLS, HERC2, HIC2, HIP1, HIP1R, HIRA, HK2, HLTF, HMBOX1, HMG20A, HMG20B, HMGXB4, HMMR, HNRNPA0, HNRNPA1, HNRNPA2B1, HNRNPA3, HNRNPAB, HNRNPC, HNRNPD, HNRNPDL, HNRNPF, HNRNPH1, HNRNPH2, HNRNPH3, HNRNPK, HNRNPL, HNRNPLL, HNRNPM, HNRNPR, HNRNPU, HNRNPUL1, HNRNPUL2, HOOK3, HP1BP3, HRNR, HSBP1, HSP90AA1, HSP90AB1, HSP90B1, HSPA1B, HSPA5, HSPA8, HSPB1, HSPD1, HSPG2, HUWE1, IARS1, IFT172, IFT20, IFT22, IFT38, IFT46, IFT52, IFT54, IFT56, IFT74, IFT81, IFT88, IGF2BP2, IGF2BP3, IGF2R, IK, IKBIP, ILF2, ILF3, INF2, ING1, ING2, ING3, INIP, INO80, INO80C, INO80E, INTS1, INTS10, INTS13, INTS14, INTS3, INTS4, INTS5, INTS6, INTS7, INTS8, IPO5, IPO7, IPO9, IQGAP3, IRF2BP1, IRF2BP2, IRF2BPL, ISY1, ITSN1, ITSN2, IWS1, JADE1, JAKMIP2, JMJD1C, JUND, JUP, KANK2, KANSL1, KANSL2, KANSL3, KARS1, KAT5, KAT6A, KAT7, KAT8, KCNN3, KDM1A, KDM2B, KDM3B, KDM5A, KDM5B, KDM6A, KGD4, KHDRBS1, KIAA1217, KIF11, KIF14, KIF18B, KIF20B, KIF23, KIF2C, KIF4A, KIF5A, KIF5B, KIFC1, KIZ, KLHL40, KLHL41, KLHL7, KLK5, KMT2A, KMT2B, KMT2C, KMT2D, KMT2E, KNL1, KNSTRN, KPNA2, KPNA3, KPNA4, KPNA6, KPNB1, KRR1, KRT1, KRT10, KRT14, KRT17, KRT2, KRT4, KRT5, KRT6A, KRT6B, KRT79, KRT9, KTN1, L3MBTL2, LACRT, LAMA5, LAMB1, LAMB2, LAMC1, LAMTOR3, LARP1, LARP7, LARS1, LAS1L, LBR, LCN1, LEMD3, LEO1, LGALS1, LIG3, LIMCH1, LIN7A, LMNA, LMNB1, LMNB2, LRCH3, LRCH4, LRPPRC, LRRC41, LRRC59, LRRFIP1, LRRFIP2, LRWD1, LSM2, LSM3, LSM4, LSM5, LSM6, LSM7, LSM8, LTF, LTN1, LUC7L3, LUZP1, LYZ, MACF1, MAD1L1, MAD2L2, MAGED2, MAGI1, MAGT1, MAK16, MAP1A, MAP1B, MAP1S, MAP4, MAP7D1, MAPK8IP3, MATR3, MAU2, MBD1, MBD2, MBD3, MBIP, MCFD2, MCM2, MCM4, MCM6, MCM7, MCRS1, MDC1, MDN1, MEAF6, MED1, MED10, MED11, MED12, MED13, MED13L, MED14, MED15, MED16, MED17, MED18, MED19, MED20, MED21, MED22, MED23, MED24, MED25, MED26, MED27, MED28, MED29, MED30, MED31, MED4, MED6, MED7, MED8, MED9, MEST, MGA, MIDEAS, MIER1, MIOS, MIS18A, MKI67, MLEC, MLIP, MLLT1, MLLT3, MOGS, MORC2, MORC3, MORF4L1, MORF4L2, MOV10, MPDZ, MPHOSPH8, MPRIP, MRE11, MRGBP, MRPL1, MRPL13, MRPL15, MRPL17, MRPL18, MRPL19, MRPL2, MRPL20, MRPL24, MRPL27, MRPL28, MRPL3, MRPL37, MRPL38, MRPL39, MRPL4, MRPL41, MRPL43, MRPL44, MRPL45, MRPL47, MRPL49, MRPL50, MRPL57, MRPL58, MRPL9, MRPS10, MRPS14, MRPS16, MRPS18B, MRPS22, MRPS23, MRPS24, MRPS25, MRPS26, MRPS27, MRPS28, MRPS31, MRPS34, MRPS35, MRPS5, MRPS6, MRPS7, MRPS9, MSH2, MSH6, MSL1, MSL2, MSL3, MSN, MT-CO2, MTA1, MTA2, MTA3, MTDH, MTF2, MTOR, MTPAP, MTREX, MUCL1, MYBBP1A, MYBL2, MYCBP2, MYH10, MYH14, MYH3, MYH7, MYH8, MYH9, MYL1, MYL12A, MYL4, MYL6, MYL6B, MYO18A, MYO18B, MYOD1, MYOG, MZT2A, MZT2B, NABP2, NACA, NASP, NAT10, NAV1, NBAS, NBN, NCAM1, NCAPD2, NCAPD3, NCAPG, NCAPG2, NCAPH, NCAPH2, NCBP1, NCBP2, NCKAP5L, NCOA5, NCOA6, NCOR1, NCOR2, NDC80, NDE1, NDUFA5, NDUFA9, NDUFB10, NDUFS1, NDUFS3, NDUFS4, NDUFS8, NDUFV1, NEB, NEDD8, NELFA, NELFB, NELFCD, NELFE, NES, NF1, NFIB, NFRKB, NHP2, NIPBL, NKRF, NKTR, NOC2L, NOC3L, NOC4L, NOL10, NOL6, NOL8, NOL9, NOLC1, NOM1, NOMO1, NONO, NOP10, NOP14, NOP16, NOP2, NOP56, NOP58, NOP9, NPM1, NR2C2, NR2F1, NR2F2, NRF1, NSD1, NSD2, NSD3, NSL1, NSMCE1, NSMCE2, NSMCE3, NSMCE4A, NUCLEOLIN, NUDT16L1, NUDT21, NUFIP1, NUMA1, NUP107, NUP133, NUP153, NUP155, NUP160, NUP188, NUP214, NUP37, NUP62, NUP88, NUP93, NUP98, OBI1, OBSCN, OCIAD1, OGDH, OGT, OLFML2B, OPRPN, ORC2, ORC3, ORC4, ORC5, OSBPL8, P3H1, P4HA1, P4HB, PABPC1, PABPC4, PABPN1, PAF1, PAGR1, PALM2AKAP2, PALS1, PARP1, PATZ1, PAXBP1, PAXIP1, PBRM1, PBXIP1, PCBP1, PCBP2, PCGF1, PCGF6, PCM1, PCNT, PDCD11, PDCD4, PDRG1, PDS5A, PDS5B, PEG3, PELP1, PES1, PEX14, PFDN2, PGAM5, PHB1, PHB2, PHC2, PHC3, PHF10, PHF12, PHF14, PHF20, PHF21A, PHF3, PHF8, PHGDH, PHIP, PIAS1, PICALM, PIGS, PIGU, PIH1D1, PIK3R4, PIP, PITPNM3, PITX2, PKN3, PKP1, PLCL1, PLEC, PLEKHH3, PLOD1, PLOD3, PLRG1, PMF1, PMS1, PNKD, PNN, POGZ, POLDIP3, POLE3, POLR1A, POLR1B, POLR1C, POLR1D, POLR1E, POLR1F, POLR1G, POLR2A, POLR2B, POLR2C, POLR2D, POLR2E, POLR2H, POLR2I, POLR2K, POLR2L, POP1, PPFIBP1, PPIE, PPIH, PPIL3, PPP1CA, PPP1CB, PPP1CC, PPP1R12A, PPP1R12B, PPP1R21, PPP2CB, PPP2R1A, PPP3CB, PPP4R3A, PPP4R3B, PPP6R3, PRC1, PRDM10, PRDX1, PRDX2, PRDX3, PRDX4, PRKAR2A, PRKDC, PRORP, PROX1, PRP4K, PRPF19, PRPF3, PRPF31, PRPF4, PRPF40A, PRPF6, PRPF8, PRPS1, PRR12, PRRC2C, PRSS2, PRSS3, PSMA2, PSMA6, PSMA8, PSMB1, PSMC1, PSMC2, PSMC3, PSMC4, PSMC5, PSMC6, PSMD1, PSMD11, PSMD12, PSMD13, PSMD14, PSMD2, PSMD3, PSMD6, PSMD7, PSMD8, PSME3, PSPC1, PTBP1, PTBP2, PTCD3, PUF60, PUM3, PURA, PWWP2A, PXDN, PYCR1, QKI, QSER1, RAB3GAP1, RABEP1, RABGEF1, RACGAP1, RACK1, RAD21, RAD50, RAE1, RAI1, RAI14, RALBP1, RALGAPA2, RALGAPB, RALY, RAN, RANBP10, RANBP2, RANGAP1, RAP1B, RAPSN, RARS1, RB1, RB1CC1, RBBP4, RBBP5, RBBP6, RBBP7, RBBP8, RBFA, RBM12B, RBM14, RBM15, RBM17, RBM25, RBM28, RBM39, RBM4, RBM6, RBM7, RBMX, RBMXL1, RCC2, RCN1, RCOR1, RCOR2, RCOR3, RDX, RECQL, REPS1, RFC1, RFC2, RFC3, RFC4, RFC5, RFLNB, RFX3, RGPD8, RIF1, RING1, RIOX1, RLF, RMI1, RMND5A, RNASE7, RNF168, RNF2, RNF20, RNF40, RNPS1, RO60, ROCK1, ROCK2, RPA1, RPAP3, RPL10, RPL10A, RPL11, RPL12, RPL13, RPL13A, RPL14, RPL15, RPL17-C18orf32, RPL18, RPL18A, RPL19, RPL23, RPL24, RPL27, RPL27A, RPL29, RPL3, RPL31, RPL34, RPL36, RPL36A, RPL37, RPL4, RPL6, RPL7, RPL7A, RPL7L1, RPL8, RPL9, RPLP0, RPLP1, RPLP2, RPN1, RPN2, RPP30, RPP38, RPRD1B, RPRD2, RPS11, RPS13, RPS14, RPS16, RPS17, RPS18, RPS19BP1, RPS2, RPS20, RPS23, RPS24, RPS25, RPS26, RPS27A, RPS3, RPS3A, RPS4X, RPS5, RPS6, RPS8, RPS9, RRBP1, RREB1, RRN3, RRP12, RRP1B, RSBN1, RSBN1L, RSF1, RSL1D1, RTCB, RTN4, RUNX1, RUVBL1, RUVBL2, S100A7, S100A8, S100A9, SACK1D, SACS, SAFB, SAFB2, SALL1, SALL2, SAMD1, SAP130, SAP18, SAP30, SAP30L, SART1, SART3, SBSN, SCAF1, SCAF11, SCAF8, SCLT1, SCOC, SCRIB, SCYL1, SCYL2, SDAD1, SEC61A1, SEC63, SECISBP2, SEH1L, SEMG1, SENP3, SERBP1, SERPINA12, SERPINB3, SETD1A, SETD1B, SETD2, SETD5, SETDB1, SETX, SF1, SF3A1, SF3A3, SF3B1, SF3B2, SF3B3, SF3B4, SF3B6, SFPQ, SFXN1, SGF29, SGO2, SH3KBP1, SIMC1, SIN3A, SIN3B, SIX2, SKIC2, SKIC3, SKIC8, SKP1, SLAIN2, SLC1A5, SLC25A1, SLC25A3, SLC25A5, SLC25A6, SLC2A1, SLC4A1AP, SLC5A1, SLF2, SLTM, SLX4, SLX4IP, SLX9, SMARCA2, SMARCA4, SMARCA5, SMARCAD1, SMARCB1, SMARCC1, SMARCC2, SMARCD1, SMARCD2, SMARCD3, SMARCE1, SMC1A, SMC2, SMC3, SMC4, SMC5, SMC6, SMCHD1, SMG1, SMN1, SMTN, SNAP23, SNRNP200, SNRNP40, SNRNP70, SNRPA, SNRPA1, SNRPB, SNRPB2, SNRPD1, SNRPD2, SNRPD3, SNRPE, SNTB1, SNTB2, SNU13, SNW1, SNX19, SOAT1, SON, SPAG5, SPATS2L, SPC24, SPC25, SPECC1L, SPEN, SPTAN1, SPTBN1, SPTBN2, SRCAP, SREK1, SRL, SRP14, SRP54, SRP68, SRP72, SRP9, SRPK2, SRPRA, SRPRB, SRRM1, SRRM2, SRRT, SRSF10, SRSF11, SRSF7, SRSF9, SS18, SS18L2, SSR1, SSR4, SSRP1, STAG1, STAU1, STRIP1, STRN, STRN3, STRN4, STT3B, SUDS3, SUGP2, SUMO1, SUMO3, SUN2, SUPT16H, SUPT20H, SUPT3H, SUPT6H, SUPT7L, SURF6, SUZ12, SVIL, SYF2, SYMPK, SYNCRIP, SZT2, TACC1, TACC2, TACC3, TADA1, TADA2A, TADA2B, TADA3, TAF1, TAF10, TAF11, TAF12, TAF13, TAF15, TAF1C, TAF1D, TAF2, TAF3, TAF4, TAF5, TAF5L, TAF6, TAF6L, TAF7, TAF8, TAF9, TAF9B, TARDBP, TARS1, TARS3, TASOR2, TBC1D5, TBCK, TBL1XR1, TBL3, TBP, TCF12, TCF20, TCF3, TCOF1, TECR, TELO2, TERF2, TERF2IP, TEX10, TFAP2B, TFDP1, TFDP2, TFIP11, TFPT, THAP11, THBS1, THOC1, THOC2, THOC3, THOC5, THOC6, THOC7, THRAP3, TIMM50, TJP1, TJP2, TLN1, TM9SF3, TM9SF4, TMED10, TMED9, TMEM109, TMEM120A, TMEM131, TMEM214, TMEM33, TMEM43, TMF1, TMOD3, TMPO, TNPO1, TOM1, TOP2A, TOP2B, TP53BP1, TPM1, TPR, TPX2, TRA2B, TRAF4, TRAPPC3, TRIM28, TRIM33, TRIM55, TRIM56, TRIM72, TRIOBP, TRIP12, TRMT10C, TRRAP, TSHZ3, TSSC4, TTC13, TTF1, TTI1, TTN, TUBA1A, TUBA4A, TUBB, TUBB2A, TUBB4A, TUBB4B, TUBG1, TUBGCP2, TUBGCP3, TUBGCP6, TXLNA, TXLNG, U2AF1, U2AF2, U2SURP, UACA, UBAP2L, UBL4A, UBN1, UBN2, UBR5, UBTF, UCHL5, UFL1, UHRF1, UHRF2, UIMC1, UQCRC1, UQCRC2, URB1, URB2, URI1, USP10, USP11, USP28, USP34, USP36, USP39, USP42, USP7, USP9X, UTP15, UTP20, UTP23, UTP3, UTRN, UXT, VAC14, VAPA, VAPB, VARS1, VASP, VCL, VCP, VDAC1, VDAC2, VDAC3, VEZF1, VGLL3, VIM, VIRMA, VPS11, VPS13A, VPS16, VPS18, VPS33A, VPS39, VPS51, VPS52, VPS72, VPS8, WAC, WAPL, WASHC2C, WASHC3, WASHC4, WASHC5, WDFY3, WDHD1, WDR11, WDR12, WDR18, WDR26, WDR3, WDR36, WDR43, WDR5, WDR82, WDR83, WHR1, WIZ, WNK1, WRAP73, WRNIP1, WTAP, XAB2, XPC, XPO1, XPO5, XRCC5, XRCC6, XRN1, XRN2, YBX1, YBX3, YEATS2, YEATS4, YES1, YLPM1, YTHDC1, YWHAB, YWHAE, YWHAG, YWHAQ, YWHAZ, YY1, ZBTB2, ZBTB38, ZBTB5, ZC3H11A, ZC3H13, ZC3H15, ZC3H18, ZC3H4, ZC3H7A, ZC3H7B, ZCCHC10, ZCCHC3, ZCCHC8, ZEB1, ZEB2, ZFC3H1, ZFHX3, ZFHX4, ZFR, ZHX1, ZIM2, ZKSCAN8, ZMYM1, ZMYM2, ZMYM3, ZMYM4, ZMYND8, ZNF106, ZNF121, ZNF146, ZNF148, ZNF217, ZNF22, ZNF292, ZNF316, ZNF318, ZNF326, ZNF362, ZNF451, ZNF462, ZNF512, ZNF512B, ZNF521, ZNF536, ZNF592, ZNF609, ZNF629, ZNF638, ZNF644, ZNF646, ZNF654, ZNF687, ZNF800, ZSCAN18, ZZZ3
Column: 41467_2021_27176_MOESM6_ESM.xlsx-Supplementary_Data_S3D-Unnamed_2; 41467_2021_27176_MOESM6_ESM.xlsx-Supplementary_Data_S3E-Unnamed_2; 41467_2021_27176_MOESM6_ESM.xlsx-Supplementary_Data_S3F-Unnamed_2
Caption: in the input and specific IP, but not in the IgG control (Supplementary Data **S3**)  Supplementary Data 3

Genes (11): CKM, GAPDH, MEF2C, MYH3, MYH4, MYH8, MYL1, MYOD1, MYOG, TNNC2, TNNT3
Column: 41467_2021_27176_MOESM8_ESM.xlsx-Supplementary_Data_S5C-TaqMan_Assays
Caption: 12260, respectively together with 7.4 μg of the lentiCRISPR plasmid of interest (Supplementary Data **S5A**)  Supplementary Data 5

Paper: PMC8626462
